Paper: PMC3979492
Source: Rummagene, which extracts columns of genes from supplementary tables. Genes are given as human symbols even where the study used another organism, and not in the table's order.

Column: v1.xml-Table_1-Genes
Genes (6): CXCL8, FGFR2, IFNA1, MMP1, PDGFB, TERT
